Paper: PMC8605363
Source: Rummagene, which extracts columns of genes from supplementary tables. Genes are given as human symbols even where the study used another organism, and not in the table's order.

Column: mmc6.xlsx-SupplementalS5-Unnamed_2
Caption: Supplemental Table S5
Genes (101): ACIN1 ACTL6A AKT1S1 ARID1A ARID1B BANF1 BCL9L BCLAF1 BICRA BRD9 C1QBP CBLL1 CLTC CPSF1 CPSF2 CSTF2 DDX3X DDX5 DDX50 DERPC DHX15 DPF2 DPF3 EIF4A3 ERH FAM168B FIP1L1 FMR1 FUS FXR1 FXR2 HIRA HNRNPF HNRNPH1 HNRNPM HNRNPU HNRNPUL1 IMPDH2 KCNMA1 KPNA2 LDB1 LDB2 METTL14 METTL3 MIDEAS MUC16 PABPC1 PABPC4 PARP1 PGAM5 PNN POLDIP3 PPHLN1 PPP1R10 PRRC2C PYGO2 RBM14 RBM15 RBM33 RBMX RNPS1 RTRAF SAFB SAFB2 SEC13 SEC16A SEC23A SF1 SFPQ SMARCA2 SMARCA4 SMARCB1 SMARCC1 SMARCC2 SMARCD1 SMARCD2 SMARCE1 SRP14 SRRM2 SS18 SS18L1 SSBP3 SYMPK TAF15 TCF4 TFG TGM2 THRAP3 TMPO TOX4 TRA2B TRIM21 TRIM28 UBAP2L UBN1 UBN2 VIRMA WDR82 WTAP YBX1 ZC3H13

Column: mmc4.xlsx-WTAP_regulated_AS-GENE
Caption: Supplemental Table S3
Genes (803): AAAS AASDH AASS ABCA6 ABCA9 ABCD4 ABCG1 ABHD11 ACAD11 ACAP3 ACIN1 ACVRL1 ADAMTS10 ADAMTS4 ADAMTSL1 ADCY6 ADGRL2 ADPGK AFAP1L2 AGAP3 AGER AGO3 AGPAT3 AGPAT4 AIRIM AJUBA AKAP8L AKAP9 ALG11 ALKBH2 ALS2CL AMMECR1L ANAPC4 ANKEF1 ANKFY1 ANKRD10 ANKRD27 ANKS3 ANKZF1 ANO2 ANTKMT AP1G2 AP2M1 AP3M2 AP4B1 APBB3 ARAP1 ARFGAP1 ARFIP2 ARHGAP12 ARHGAP27 ARHGAP33 ARHGEF10 ARHGEF11 ARHGEF17 ARHGEF7 ARID5A ARIH2 ARMC5 ARMCX5 ARSJ ARVCF ASAP3 ASPSCR1 ATG16L2 ATG2A ATG4D ATG7 ATG9A ATOSA ATP11A ATP11C ATP23 ATP7B ATR ATRIP ATXN2L ATXN3 AURKB B9D1 BAG6 BAHCC1 BBS10 BCKDHB BCKDK BDH2 BEX2 BKGD BLOC1S3 BMAL2 BMP1 BNC2 BNIP2 BPTF BTRC C20orf204 C2CD2L C2CD5 C2orf68 C5orf22 C8orf33 C8orf58 CACFD1 CACTIN CAMKK2 CAPN2 CASD1 CASP1 CATSPER2 CC2D1B CCDC107 CCDC142 CCDC159 CCDC57 CCDC85A CCNT2 CD34 CDC16 CDC25C CDCA3 CDK5RAP2 CELF1 CENPV CEP135 CEP192 CEP20 CEP57 CFAP97 CHCHD7 CHD3 CHPF2 CHST1 CHST10 CIT CLCN7 CLK2 CLK4 CNOT12 COA6 COASY COG3 COL18A1 COQ10A CORO7 CPEB4 CPT1C CPTP CRACR2B CRAMP1 CREB3L4 CREM CROCC CRTC1 CRTC2 CRYZ CSAD CSGALNACT2 CSNK1E CSNK1G3 CTIF CUL9 CYP20A1 CYP2R1 D2HGDH DCAF1 DCAF10 DCAKD DCLRE1B DEDD2 DENND10 DENND4C DGAT1 DGCR8 DGKA DGKH DGKQ DGUOK DHX30 DHX33 DHX34 DHX57 DIAPH2 DLG1 DLG5 DMPK DMTN DMXL1 DNAAF10 DNAAF9 DNAJB2 DNAJC5 DNASE1 DNASE1L1 DOK4 DPYSL4 DYRK1B DYRK4 E2F8 E4F1 ECHDC2 ECT2 EGFL7 EHBP1L1 ELF2 ELMOD3 ELP2 EMC9 EME2 EMILIN1 ENGASE ENTPD6 ENTREP3 EPB41L1 EPB41L2 EPOR ESPL1 EVI5L EXD3 EXOG EXOSC2 FAM111A FAM131A FAM149B1 FAM168A FAM193B FAM204A FAM3A FAM76A FANCA FANCE FANCG FARSB FASTK FBH1 FBXL4 FBXO25 FBXO33 FBXO44 FCSK FDPS FDXACB1 FERRY3 FES FHIP2B FHOD1 FKTN FLAD1 FLNB FMNL2 FMR1 FNIP2 FOXRED2 FYRD1 GAB1 GALE GALNS GALT GARRE1 GAS2L3 GCA GCC2 GDPD5 GEMIN7 GEMIN8 GGA3 GLMP GLS GMIP GMPR2 GNB3 GOLGA3 GPAT4 GPR173 GRAMD1C GRK6 GSDMB GSTM2 GTF3C1 GTPBP10 GUF1 HAPSTR1 HDAC1 HDAC10 HDAC11 HDAC6 HDAC7 HELQ HERC3 HHEX HIBCH HM13 HMBOX1 HMGXB4 HMMR HNRNPA2B1 HNRNPLL HOXD3 HOXD4 HSF4 HSPA12B ICE2 IDNK IFFO1 IFNAR2 IFT122 IFTAP IL17RC IMMP1L ING5 INO80D INPP5A INTS1 INTS14 IP6K2 IQCB1 IQGAP3 IRAK4 IRF2BP2 IRF7 ITGA6 ITGB4 ITPRID2 IVNS1ABP KANK3 KCTD17 KDM5D KHDC4 KHSRP KIAA0930 KIAA1191 KIF13B KIF18B KIFC2 KITLG KLHDC2 KLHL36 KLHL42 KPNA5 KRABD3 LAMP2 LIAS LONRF3 LRIF1 LRP11 LRRC14 LRRC70 LRRC8D LRRK1 LRSAM1 LSS LUC7L LYPD6 LYPLAL1 LYRM7 LYSMD4 MAGI1 MAN2C1 MAP3K12 MAP4K2 MAP4K3 MAPK12 MAPK7 MARK3 MAU2 MBD4 MBD5 MCTP1 MED24 MEGF6 MEGF8 METRN METTL3 MEX3B MFSD8 MGA MICALL2 MINDY3 MINK1 MLH3 MLLT10 MORC2 MORC3 MOV10 MOV10L1 MPPE1 MRPL43 MSANTD2 MSI2 MSL1 MTMR1 MTMR14 MTRF1 MTRR MTSS2 MTURN MYO15B MYO5A MZF1 NAA40 NAB1 NAB2 NAIP NBPF3 NCAPG2 NCDN NCOR2 NDOR1 NEK1 NELFCD NEMP1 NFATC2 NFE2L1 NFRKB NINL NIPBL NLGN4Y NLRC5 NOP2 NOTCH4 NPHP3 NRG1 NSD1 NUDT18 NUP214 NUP43 NXPE3 OARD1 OBSL1 OCEL1 OGFOD2 OGFOD3 OGFR OPN3 OSBPL1A OTULIN OXLD1 PALLD PAM PAPOLA PARP3 PCGF3 PCGF5 PCID2 PCMTD1 PCNT PCNX1 PCNX4 PCSK7 PCYT2 PDE2A PDK1 PEX5 PEX6 PFAS PGAP1 PGGHG PHF20L1 PHF6 PHF8 PHKA1 PHKG2 PICALM PIF1 PIGF PIGV PITPNM2 PITRM1 PKD1 PLA2G4A PLAAT3 PLAG1 PLEKHA1 PLEKHG4 PLEKHH3 PLPP5 PLXNA3 PNISR PNPLA3 POC1B PODXL POFUT2 POFUT3 POLL POLR2H POMT2 POP1 POSTN POT1 PPHLN1 PPIL3 PPOX PPP1R16A PPP1R35 PPP3CB PPP6R2 PPRC1 PPWD1 PRDM4 PRICKLE4 PRKAA1 PRKAB2 PRKD3 PRKX PRMT1 PRPSAP2 PSAP PTAR1 PTBP1 PTCD3 PTGR3 PVRIG PXN PYCARD QSOX1 QTMAN QTRT2 RACGAP1 RAD51D RAD54L2 RAI1 RALGPS2 RANBP17 RAPGEF1 RAPGEF3 RASA1 RASAL3 RB1CC1 RBM10 RBM23 RBM26 RBM42 RBM6 RC3H2 RCCD1 RECQL4 RFWD3 RFXANK RGS12 RHBDF2 RIF1 RIMKLB RIN3 RINT1 RMND5B RND3 RNF146 RNF166 RNF213 RNF44 ROBO3 ROCK2 RPGR RPL21 RPS6KB2 RPS6KC1 RPS6KL1 RRP8 RRP9 RTEL1 RUBCN RWDD2B RWDD3 SAMD13 SAMD9L SAT1 SAXO6 SCAND1 SCARB1 SCPEP1 SCRIB SDCCAG8 SEC31A SELENOI SEMA3G SERAC1 SERGEF SETD5 SETMAR SFI1 SFSWAP SGSH SGSM3 SH3BP2 SH3YL1 SHROOM1 SHROOM4 SIX5 SLC10A3 SLC11A2 SLC12A6 SLC12A7 SLC12A9 SLC16A5 SLC17A9 SLC24A1 SLC25A13 SLC25A26 SLC25A28 SLC25A36 SLC25A39 SLC26A11 SLC26A6 SLC27A3 SLC2A11 SLC2A6 SLC2A8 SLC33A2 SLC38A5 SLC43A1 SLC45A3 SLC49A3 SLC8B1 SLC9A8 SLC9B2 SLFN11 SLTM SMAD3 SMPDL3A SNRNP48 SOCS4 SON SORBS2 SORBS3 SP110 SPACA6 SPAST SPEN SPG7 SPHK2 SPNS1 SPOUT1 SPRTN SPTAN1 SPTBN5 SRCAP SRRM2 ST7L STAT2 STIM2 STK11IP STK36 STK4 STRADA STRIP1 STX2 STYK1 SUCO SUGT1 SUOX SURF2 SYNGAP1 SYNRG TACC1 TADA2A TANC1 TAOK2 TASOR TBC1D4 TBCD TBX18 TCF19 TCOF1 TDRD10 TDRD3 TEP1 TEPSIN TESK1 THAP6 THAP7 THBS3 THEMIS2 THOC1 TIMM9 TINF2 TMC6 TMEM107 TMEM129 TMEM144 TMEM150A TMEM230 TMEM234 TMEM25 TMEM39A TMEM41B TMEM42 TMEM50B TMEM63A TMEM94 TMTC2 TMUB2 TNFRSF14 TNK2 TNRC18 TNRC6A TONSL TOPBP1 TP53I13 TP53INP2 TPM1 TPM2 TPRA1 TRAPPC12 TRAPPC9 TRIM11 TRIM33 TRIM41 TRIM46 TRIM65 TRIP10 TRIQK TRIT1 TRMT1 TRMT13 TRMT2A TRMU TRPC4AP TRPM4 TRPT1 TSC22D1 TSEN54 TTLL3 TUBE1 TUBGCP4 TUBGCP6 TUFT1 TUG1 TUT4 TYW5 UAP1L1 UBA7 UBQLN1 UBR4 UBR5 UBXN11 UNK USP19 USP20 USP21 USP28 USP31 USP35 UTY UVSSA VCPKMT VEGFA VILL VMP1 VPS33B VPS45 VPS50 VPS54 WDR25 WDR27 WDR37 WDR53 WDR55 WDR6 WDR73 WRNIP1 WSB1 YDJC YTHDC2 ZBED1 ZBTB25 ZBTB35 ZC3H12A ZDHHC16 ZDHHC4 ZFTA ZMIZ1 ZMIZ2 ZMYM2 ZMYM5 ZNF195 ZNF212 ZNF232 ZNF260 ZNF263 ZNF276 ZNF318 ZNF326 ZNF346 ZNF384 ZNF444 ZNF449 ZNF507 ZNF518B ZNF561 ZNF562 ZNF606 ZNF621 ZNF641 ZNF692 ZNF746 ZNF75A ZNF76 ZNF783 ZNF800 ZNF83 ZRANB2 ZSCAN32 ZSCAN9 ZXDC

Column: mmc4.xlsx-VIRMA_regulated_AS-GENE
Caption: Supplemental Table S3
Genes (506): AASS ABCA9 ABCB6 ABCD4 ACAP3 ACBD4 ACSF3 ACTN1 ADCY4 ADCY6 AFF4 AGPAT4 AKAP8L AKTIP ALG13 ALKBH3 ANKFY1 ANKS3 ANO2 ANTKMT AP1G2 AP2M1 ARHGAP12 ARHGAP22 ARHGAP27 ARHGEF11 ARHGEF37 ARID4A ARID5A ARIH2 ASAP3 ASCC2 ATG16L1 ATG2A ATG4D ATP6V0A2 ATP7A BAG4 BAHCC1 BANP BAZ1A BBS1 BBS10 BCAT2 BCL2L1 BEND7 BPTF BRPF1 C14orf93 C20orf204 C2CD5 C2orf68 C8orf58 CACTIN CARHSP1 CASP8 CBLN3 CCDC107 CCDC126 CCDC159 CCNA1 CCNT2 CD34 CDC25C CDCA5 CDCA7 CDH24 CENPV CEP135 CEP43 CEP57 CEP70 CHCHD7 CHD1L CHST1 CKLF CLDN5 CLK2 CLK4 CNOT10 COA6 COASY COG1 COMTD1 COQ10A COQ6 COX18 CPNE8 CPXM1 CREB3L4 CREM CROCC CRTC2 CSNK1G3 CTBP2 CTIF CUL9 CYP2U1 D2HGDH DAP3 DCAF16 DDB2 DDX60L DENND10 DENND3 DENND4B DHX34 DLG5 DMPK DMTN DNAAF10 DOCK6 DOK4 DPH7 DRC4 DST DTX2 DUS4L DYNC2I1 DYNLL1 DYNLT5 E4F1 ECHDC2 EED EFNA4 EGFL7 EHMT2 ELMO2 ELMOD3 EMC9 ENOX2 ENTREP3 EP400 EPB41 EPB41L1 EPB41L2 EPS15L1 ERCC6 ESPL1 EVI5L EXD3 EXOC3L1 FAM193B FAM228A FAM3A FAM76A FAM76B FAN1 FANCG FANCL FBRSL1 FBXL6 FES FHOD1 FOXRED2 GALT GBA2 GGCX GLI4 GNB3 GOLGA3 GOLM2 GPCPD1 GRAMD1C GRB14 GTF3C1 GTPBP10 HAUS5 HDAC1 HDAC10 HDAC7 HELQ HERC2 HEXD HIPK3 HMMR HNRNPA1L2 HNRNPA2B1 HSD17B14 HSDL2 HUS1 IDUA IFT122 IFT172 IMMP1L INF2 ING5 INTS14 IPPK IQCK IQGAP3 IRF7 JMJD7 KANK2 KANK3 KAT2A KATNB1 KATNIP KDM5D KHDC4 KIAA0753 KIAA0930 KIF13B KIF18B KIF4A KIFC2 KLHL22 KNTC1 KRABD3 LAS1L LIAS LMBR1L LRIF1 LRP11 LRP8 LRRC14 MAD1L1 MAN2C1 MAP2 MAP3K12 MBD3 MBD5 MBOAT2 MECP2 MEGF8 MELK METRN METTL25B METTL3 MGME1 MICAL2 MICALL2 MIGA1 MLLT10 MLLT6 MOB1B MORC2 MOSPD2 MOV10L1 MPI MPRIP MSL1 MTRR MUTYH MYEF2 MYO15B MYO19 MYO5A NAB1 NAPRT NAXD NBEAL2 NDOR1 NELFCD NEURL4 NIPBL NKTR NOD1 NOTCH4 NPC1 NPRL3 NR1H3 NRBP1 NRM NUDT7 NUP188 NUP214 OBSL1 OCEL1 OGFOD2 OSBPL3 OXLD1 PAN2 PANK4 PARP3 PCGF5 PCID2 PCIF1 PCM1 PCNX1 PCNX4 PDSS2 PFAS PGGHG PHC2 PHKG2 PHYKPL PIK3CB PIP5K1A PKD1 PLEKHG4 PLEKHG5 POC1B POGLUT1 POGZ POLG POLR3A POMT2 PORCN PPHLN1 PPP1R12A PPP1R16A PPP4R3B PPP6R2 PRKCE PRR3 PSPC1 PSPH PTBP2 PTCD3 PTPRM PTS PVR PVRIG PXK PXN PYROXD2 QDPR QTMAN R3HDM1 RAD51D RAI1 RALGDS RBM26 RBM27 RECQL RHOT2 RHPN1 RIN1 RINL RNF123 RNF146 ROBO1 ROBO3 RPGR RPL21 RPS6KC1 RSRP1 RSU1 RTKN RUBCN RUSF1 RWDD3 S100A13 SAMD13 SAMD4B SAT2 SCFD1 SCRIB SCRN3 SEC22C SEC23B SEC31B SECISBP2 SELENOO SETD6 SETDB2 SFSWAP SGCE SGSM3 SH3YL1 SHROOM4 SIX5 SLC10A3 SLC10A7 SLC16A5 SLC17A9 SLC26A6 SLC27A3 SLC2A8 SLC33A2 SLC37A3 SLC37A4 SLC38A6 SLC43A1 SLC46A3 SLC49A3 SLC7A6 SLC9B2 SLCO2A1 SLTM SMC2 SMUG1 SNED1 SNRPE SON SORBS2 SORBS3 SP110 SPACA6 SPATA20 SPHK2 SPOPL SPRED3 SPRTN SPTBN5 SRRM2 ST3GAL3 ST7L STAT2 STEAP2 STIM2 STK36 STX2 STYK1 SUPT5H SURF2 SYNRG SYVN1 SZT2 TANGO2 TARS3 TBCE TCEA2 TCTN2 TEFM TEP1 TERF2 TESK1 THAP6 THBS3 THEMIS2 THUMPD3 TIE1 TINF2 TMC6 TMCO6 TMEM144 TMEM175 TMEM181 TMEM230 TMEM25 TMEM8B TMEM91 TNK2 TONSL TP53INP2 TPCN2 TRAF3 TRAPPC6A TRERF1 TRIM11 TRIM33 TRIM5 TRIM65 TRIM68 TRIT1 TRMT1 TRMT13 TRMT2A TRPM4 TRPT1 TSEN54 TSPAN4 TSPAN9 TUBE1 TUBGCP6 TUT4 TXNDC16 TYW5 UBA7 UBR4 UCKL1 UGGT1 UNK UNKL USP19 USP20 USP21 USP31 UVSSA VILL VIRMA VPS13A VPS26B VPS37D WDR25 WDR27 WDR33 WDR53 WDR55 WDR90 YDJC YTHDC2 ZBTB25 ZCCHC9 ZFP90 ZFTA ZFTRAF1 ZFYVE19 ZFYVE26 ZMYM5 ZNF213 ZNF232 ZNF274 ZNF276 ZNF343 ZNF461 ZNF518B ZNF589 ZNF621 ZNF76 ZNF783 ZNF862 ZRANB2 ZSCAN31

Column: mmc4.xlsx-KIAA0853_regulated_AS-GENE
Caption: Supplemental Table S3
Genes (615): AAAS ABCB6 ABCC1 ABCD4 ABI1 ACAD10 ACADVL ACTA2 ACTN1 ACVRL1 ADAMTS10 ADAMTS4 ADARB1 ADCK5 AEBP2 AFAP1L2 AGPAT4 AKAP8L AKT1S1 ALG11 ALKBH2 ALS2CL AMBRA1 ANAPC2 ANKFY1 ANKRD10 ANKRD6 ANKS3 ANKZF1 ANTKMT AP1G2 AP2M1 AP3M2 APBB3 APH1A APOL3 ARAP1 ARFGAP1 ARHGAP10 ARHGAP27 ARHGAP33 ARHGAP4 ARHGEF10 ARHGEF11 ARID5A ARIH2 ARMCX2 ASAP3 ASL ATAD3B ATG2A ATG4D ATOSA ATP11A ATP23 ATP7A ATP7B ATR ATRX ATXN2 BAHCC1 BAZ1A BBS10 BCAS3 BCAT2 BCOR BDH2 BKGD BLOC1S3 BMF BORA BPTF BRD1 BTAF1 BTRC C19orf12 C1D C1orf122 C20orf204 C2orf68 C8orf58 CACNB3 CACTIN CAMSAP1 CBLN3 CCDC107 CCDC142 CCDC159 CCDC61 CCND3 CCNT2 CD274 CDC25C CDKN2AIP CELF1 CEP126 CEP170B CEP43 CEP57 CEP78 CERS4 CHCHD7 CHD3 CHIC1 CHKB CHM CHST1 CHTF18 CKLF CLDN5 CLK3 CLK4 CNOT12 CNOT6 COA6 COQ6 COQ8B CORO7 CPXM1 CRAMP1 CREB3L4 CREM CRYZ CSAD CTIF CUL9 CXXC1 CYP2R1 DCAF10 DCAF16 DCAKD DCUN1D4 DDHD1 DDX60L DEDD2 DENND3 DENND4B DGKQ DHX57 DIAPH1 DLG1 DLG5 DLL1 DMAP1 DMPK DMTN DMXL1 DNAAF5 DNAAF9 DNAH14 DNAJC25 DNAJC5 DONSON DOP1A DPP9 DTX2 DUS4L DYRK4 ECT2 EGFL7 EIF4A2 ELMOD3 ELP2 EMC9 EME2 ENGASE ENTREP3 EPB41 EPS15L1 EVI5L EXD3 EXOC3L1 FAM13B FAM219A FAM221A FAM53B FAN1 FANCD2 FANCG FANCL FBH1 FBRSL1 FBXL4 FBXL6 FBXO25 FBXO32 FBXO46 FCHSD1 FCSK FDXR FERRY3 FKTN FLAD1 FMNL2 FNBP4 FOXRED1 FOXRED2 FTSJ1 GAB1 GALK2 GBA2 GCFC2 GDPD3 GGCX GGT5 GLMP GNB3 GOLGA3 GOLGB1 GOSR1 GPR137 GRAMD1C GRK6 GSDMB GTF3C1 GUCD1 GUF1 GZF1 HACL2 HDAC10 HDAC4 HDAC7 HELQ HERC2 HEXD HIBCH HINFP HIP1R HMGN1 HSF4 HSPA12B HYCC2 ICE2 IDUA IFI44 IFT122 IFT27 IKBKB IMMP1L INTS14 INTS6L INTS8 IQSEC2 IRF2BP2 ITGB3BP ITGB4 IVNS1ABP KANK2 KANK3 KATNIP KCTD17 KCTD18 KDM5D KHNYN KHSRP KIDINS220 KIF18B KIFC2 KLHL17 KLHL8 KRABD3 KRT80 KSR1 KTN1 LAMB2 LHX6 LIAS LIN37 LONRF3 LRIF1 LRRC20 LRRC37A3 LRRC75B LRRC8D LRWD1 LTBP4 MACROH2A1 MAGI1 MAN2C1 MAP2 MAP3K12 MAP7D1 MCCC1 MDP1 MEF2B MEGF6 MEGF8 METTL26 MFSD8 MGAT1 MIB2 MICAL1 MICALL2 MINK1 MKI67 MKNK2 MOCS1 MORC2 MPPE1 MRM2 MRPL43 MRTFA MSANTD2 MSL1 MTHFSD MTMR14 MTRF1 MUS81 MYO15B MZF1 NAA16 NBPF3 NCAPD3 NCLN NCOR2 NDOR1 NECTIN3 NEIL2 NEMP1 NEURL4 NFIA NFRKB NIPBL NKIRAS2 NOP2 NOTCH4 NPC1 NPRL2 NRSN2 NSD1 NSD2 NT5C2 NUDT18 NUDT22 OBSL1 OCEL1 OGFOD2 OPN3 OSBPL7 OXLD1 PACRGL PAN2 PARPBP PCGF1 PCID2 PCK2 PCMTD1 PCNX1 PCNX4 PDE8A PEX6 PHF20L1 PHKA2 PHKB PI4KB PIAS2 PICK1 PIF1 PIKFYVE PITPNM2 PKD1 PLAG1 PLEKHG4 PLEKHG5 PLXNA3 PLXNB1 POC1B POMT1 PORCN PPFIBP1 PPIL3 PPM1M PPP3CB PPP6R2 PPP6R3 PRICKLE4 PRKD3 PRMT3 PRR14 PRR3 PRR5L PSEN2 PSPC1 PTAR1 PTCD2 PTGR3 PTS PXK QDPR QSOX1 QTMAN R3HCC1L RABGGTA RACGAP1 RANBP17 RAPGEF3 RBM26 RBPJ RECQL4 RFNG RHBDF2 RHPN1 RIF1 RIN2 RIN3 RNF123 RNF146 ROBO3 RPAP1 RPGR RPL35A RPP14 RPP25L RPRD2 RPS6KC1 RPSA RRP9 RSKR RUNX1T1 RWDD2B RWDD3 SACM1L SAMD10 SAMD9L SBF1 SCAND1 SCLY SCMH1 SCRIB SELP SENP1 SENP7 SERAC1 SETD6 SETDB2 SFXN3 SGSH SH3YL1 SHF SHROOM1 SHROOM4 SIX5 SKIC3 SLC10A3 SLC10A7 SLC11A2 SLC16A5 SLC17A9 SLC20A2 SLC22A17 SLC25A15 SLC25A28 SLC25A40 SLC2A6 SLC2A8 SLC33A2 SLC37A4 SLC43A1 SLC68A1 SLC7A6 SLC8B1 SLF2 SLFN11 SMO SMYD4 SNAPC5 SNED1 SON SORBS3 SP110 SPACA6 SPHK2 SPTBN5 SRCAP SRRM2 SSH2 STAB1 STAT2 STAT5A STEAP2 STK11IP STK39 STRADA STX2 STXBP5 SUPV3L1 SURF2 SYNRG SYTL4 TAF6L TANC1 TAOK2 TARS2 TASOR TASOR2 TCEA2 TCF19 TCTN2 TDRD3 TEP1 TEPSIN TESK1 THAP6 THAP7 THBS3 THEMIS2 TMC6 TMEM129 TMEM144 TMEM175 TMEM230 TMEM25 TMEM62 TMUB2 TNFRSF14 TNFRSF25 TNRC18 TNRC6A TNS2 TONSL TPGS2 TRAPPC11 TRAPPC13 TRIM11 TRIM33 TRIM41 TRIM46 TRIM5 TRMT1 TRMT2A TRMT2B TROAP TRPT1 TSEN54 TTLL5 TUBE1 TUBGCP6 TUG1 TUT4 TXNDC16 TYW5 UBA7 UBE2O UBR2 UBR4 UBXN11 UCHL1 UGGT2 ULK3 UPP1 USP19 USP21 USP4 UVSSA VCPKMT VILL VPS13A VPS26B VPS29 VPS37D VPS45 VSIG10 VWCE WARS1 WDR18 WDR20 WDR27 WDR33 WDR53 WDR73 WDR90 WDSUB1 XAF1 YDJC YLPM1 YTHDC2 ZBED1 ZBTB25 ZDHHC8 ZFC3H1 ZFP90 ZFTA ZFYVE19 ZFYVE26 ZMIZ2 ZMYM5 ZMYM6 ZMYND8 ZNF106 ZNF133 ZNF195 ZNF211 ZNF213 ZNF232 ZNF260 ZNF263 ZNF276 ZNF3 ZNF449 ZNF518B ZNF561 ZNF586 ZNF641 ZNF655 ZNF708 ZNF746 ZNF75A ZNF75D ZNF76 ZNF783 ZNF821 ZNF875 ZSCAN9 ZSWIM7 ZXDC

Column: mmc4.xlsx-CBLL1_regulated_AS-GENE
Caption: Supplemental Table S3
Genes (419): ABCD4 ABI3BP ACAD10 ACADVL ACAP3 ACTMAP ACVRL1 ADAMTS10 ADAMTS4 ADAMTS6 ADAT2 ADCY4 ADGRL2 ADPRM AGAP3 AGER AKAP8L ALKBH6 ALX1 AMPD2 ANAPC1 ANAPC4 ANGEL1 ANTKMT AP1G2 AP2M1 APEH ARHGAP10 ARHGAP27 ARHGAP33 ARHGEF11 ARHGEF18 ARHGEF25 ARID5A ARIH2 ARSJ ASAP3 ATG2A ATG4D ATXN2L B3GALNT1 B4GALT3 BAHCC1 BBS10 BCAS3 BCL9L BDH2 BMAL1 C1D C20orf204 C2CD5 C2orf68 C5orf22 C8orf58 CALHM2 CAMSAP1 CC2D1B CCDC107 CCDC126 CCDC142 CCDC85A CCNL2 CD274 CDC25C CDCA3 CDK10 CDKN3 CELF1 CENPV CEP126 CERS4 CFAP97 CHD1L CHD3 CHKB CHST1 CIDEB CLASRP CLK2 CLOCK CMTM3 CNTRL COQ10A CPLANE1 CRAMP1 CRTC1 CSNK1G3 CUL9 DAG1 DDX60L DENND4B DHPS DHX33 DMPK DMTN DMWD DNAAF9 DNAH14 DNAJC5 DNASE1 DNASE1L1 DOCK6 DPY19L3 DPYSL4 DRC8 DUS4L DUSP28 E4F1 ECHDC2 EGFL7 EHMT1 EIF2B5 ELMOD3 EML4 ENO2 ENTREP3 EXD3 EXOC3L1 FAM114A1 FAM228A FANCG FBXL6 FOXJ3 FOXRED2 GALT GATD1 GDPD3 GGCX GINS1 GPR108 GPR137 HARS2 HDAC1 HDAC10 HDAC7 HEATR5B HELQ HEMK1 HERC3 HEXD HMGXB3 HNRNPA2B1 HPS4 HSBP1L1 HSF2 IDNK IDUA IFT122 IFT88 IL33R IL6ST IMMP1L IQCK IQGAP3 IRF7 JAG2 JMJD7 KANK3 KATNIP KCTD13 KCTD17 KDM5D KIAA1586 KIF18B KIFC2 KIRREL1 KLC2 KLHL17 KLHL6 KMT5C KRABD3 LAMA5 LAMB1 LIAS LIG4 LMBR1L LRSAM1 LZTS2 MACF1 MAN2C1 MAP2 MAP3K8 MAPK12 MED24 MEGF6 MEGF8 METRN MFSD8 MGA MGME1 MIB2 MICAL2 MICALL2 MIGA2 MINK1 MITD1 MKNK1 MLLT6 MORC3 MOSMO MPI MRI1 MSL1 MTMR1 MTMR14 MYBBP1A MYL5 MYO15B MYO19 NABP2 NAXD NDOR1 NEK1 NFYA NIPBL NKIRAS2 NOL9 NOM1 NOP2 NOTCH4 NPHP3 NPRL2 NPRL3 NR1H3 NR2C2 NRG3 NUP43 OAS2 OFD1 OGFOD2 OPN3 ORC3 OSBPL7 PAN2 PANK4 PAOX PARN PARP6 PCMTD1 PCNT PELP1 PEX1 PGAP2 PGGHG PHACTR4 PHF20L1 PIAS2 PIGF PITPNM2 PKD1 PLAG1 PLEKHG4 PLEKHG5 PLXNA3 PLXNB3 POC1B POLG POLM POLR2H PPIE PPM1M PPP1R12A PPP1R35 PPP3CB PPP3CC PPP6R2 PPRC1 PRIMPOL PRPF39 PSPC1 PTAR1 PTCD3 RACGAP1 RAD51D RBM23 RBSN RC3H1 REC8 RFXANK RGS14 RGS19 RIMKLB RIN1 RIN2 RNF123 RNF146 RNF44 RPL22 RPP25L RPS6KA3 RTEL1 RUSF1 S100A13 SCMH1 SEC16B SEC31B SELENOO SETD6 SETDB2 SH3BP2 SH3RF3 SHROOM1 SHROOM4 SLC10A7 SLC17A9 SLC25A26 SLC26A11 SLC27A3 SLC2A6 SLC2A8 SLC30A7 SLC33A2 SLC37A4 SLC43A1 SLC46A3 SLC49A3 SLC8B1 SNED1 SNRPE SORBS3 SPACA6 SPEN SPG21 SPHK2 SPOCD1 SPTBN5 SRPK2 SRRM2 STAT2 STK11IP STRIP2 SURF2 SYNGAP1 SYTL4 TADA2A TAOK2 TCF19 TEDC1 TEP1 TEPSIN TESK1 THAP6 THAP7 THEMIS2 THUMPD3 TIMM9 TJP1 TMC6 TMCO6 TMEM144 TMEM175 TMEM25 TMEM39A TMEM63A TMEM91 TNFRSF14 TNS2 TOMM6 TONSL TPRA1 TRAF6 TRAPPC13 TRAPPC14 TRIM11 TRIM65 TRMT1 TRMT11 TRMT2A TRPM4 TSC1 TSEN54 TSLIG1 TTF1 TUBGCP6 TUT4 TYW5 UAP1L1 UBA7 UBR2 UBR4 UNK UNKL USP21 USP9Y UTP6 UVSSA VCPKMT VILL VPS33B VSIG10 VSIG2 WDR18 WDR20 WDR25 WDR27 WDR37 WDR53 WRN XPNPEP3 XRCC4 ZBED1 ZCCHC18 ZDHHC4 ZFC3H1 ZFTA ZFTRAF1 ZMYM3 ZMYM5 ZNF213 ZNF343 ZNF35 ZNF395 ZNF436 ZNF586 ZNF655 ZNF76 ZNF771 ZNF783 ZSWIM8

Column: mmc4.xlsx-70_overlapping_AS-GENE
Caption: Supplemental Table S3
Genes (62): ABCD4 AKAP8L AP2M1 ARHGAP27 ARID5A ARIH2 ATG4D BBS10 C20orf204 C2orf68 C8orf58 CCDC107 CHST1 DMTN EGFL7 ELMOD3 ENTREP3 FANCG FOXRED2 HDAC10 HDAC7 HELQ IFT122 IMMP1L KIF18B KIFC2 LIAS MAN2C1 NDOR1 NIPBL NOTCH4 PKD1 PPP6R2 SHROOM4 SLC17A9 SLC2A8 SLC33A2 SLC43A1 SPHK2 SPTBN5 SRRM2 STAT2 SURF2 TEP1 TESK1 THAP6 THEMIS2 TMC6 TMEM144 TRIM11 TRMT1 TRMT2A TSEN54 TUBGCP6 TUT4 UBA7 USP21 WDR27 WDR53 ZFTA ZMYM5 ZNF76

Column: mmc4.xlsx-commonly_regulated_rep1-GENE
Caption: Supplemental Table S3
Genes (378): ABCB8 ABCD4 ABHD14B ACAD10 ACBD4 ACCS ADAMTS4 ADAMTS6 ADAMTSL1 ADAT2 ADGRL2 AFTPH AGO4 AKAP8L AKAP9 ALS2CL ANKRD13B ANKRD13D ANTKMT ANTXR1 AP1G2 AP2M1 APAF1 APOBEC3D ARHGAP12 ARHGAP33 ARHGEF25 ARID5A ARIH2 ARMCX5 ARSG ASPM ATF4 ATG10 ATG2A ATG4B ATG4D ATP11A ATP7A ATXN2 ATXN7 BAHCC1 BBS10 BCLAF3 BDP1 BGLAP BPTF BRAT1 BRD1 C20orf204 C2orf68 C8orf58 CAND2 CAPRIN2 CASD1 CASKIN2 CBFA2T2 CBLN3 CC2D1B CCDC107 CCDC142 CCDC57 CCDC66 CDC25C CDK10 CEP135 CEP192 CEP295 CHD1L CHTF18 CLK1 CLK2 CLMB COA6 CPEB4 CPLANE1 CRTC2 CTC1 CTIF CTNS CXXC1 DBR1 DDX60L DENND4B DGKQ DIAPH1 DLG1 DLG4 DLL1 DMTN DNAAF9 DPY19L4 DUS4L EGFL7 EIF2B5 ELMO2 ELMOD3 EMSY ENTREP3 EPB41L3 ESPL1 EZH2 FAN1 FANCE FBXL6 FBXO38 FCHSD1 FKBP15 FLVCR1 FMNL1 FOXRED1 FOXRED2 GCN1 GGCX GINS1 GK5 GNB3 GOLGA4 GRAMD1C GRAMD2B GSDMB GSE1 GTF3C1 GTPBP10 HACL2 HCN3 HDAC10 HECTD4 HELQ HEMK1 HES4 HIVEP1 HMGXB3 HSBP1L1 HYLS1 IFT122 IFT140 IFTAP IL17RA IL6ST IMMP1L INPP5D INPP5E IQGAP3 IRAK4 IRF7 IVD KAT6B KATNB1 KATNIP KDM6A KIAA1549 KIF18B KIFC2 KRABD3 KSR1 LMTK2 LONRF3 LRRC14 LRRC23 LRRC45 LTN1 MAN2A2 MAN2C1 MANBA MAP3K6 MAP3K8 MAP4K5 MAPKBP1 MCC METTL15 METTL25B METTL8 MIA3 MLH3 MOSMO MPPE1 MPRIP MRGBP MSL1 MTARC2 MTRR MYO15B MYO19 MYO5C NAA25 NAA40 NAA60 NBPF3 NCKIPSD NDOR1 NEK3 NIPBL NOM1 NOP2 NOTCH4 NPC1 NPHP3 NUP160 NUP43 NUP54 OAS3 OCIAD1 OCRL OGFOD2 OPN3 PAF1 PBX3 PCID2 PCNT PER1 PEX26 PEX6 PGAP3 PHF11 PHKA1 PIDD1 PIGB PITPNM2 PLEKHG4 PLEKHG5 PNPLA3 POGLUT1 POLA2 PPM1M PPOX PPP1R13B PPP1R16A PPP1R35 PPP6R2 PRDM2 PRELID3A PRICKLE4 PRPF40B PRR3 PRUNE2 PTAR1 PTK2 R3HDM1 RACGAP1 RALGPS2 RB1CC1 RBBP6 RBM26 RBM33 RBM4 RC3H1 REV1 RHBDD1 RHBDF2 RHPN1 RIN1 RNF123 RNF44 ROBO1 RUSF1 RWDD3 S100PBP SCMH1 SEC31B SENP6 SEPSECS SERGEF SH3YL1 SHPRH SHROOM4 SIPA1L1 SKA3 SLC12A6 SLC12A9 SLC15A4 SLC17A9 SLC26A6 SLC27A3 SLC2A8 SLC33A2 SLC35E3 SLC49A3 SLC5A4 SLC7A6 SP110 SPACA6 SPHK2 SPTBN5 SRPK2 SRRM2 SSH2 SSH3 STAG2 STAP2 STIM2 STK16 STK3 STRIP1 STYK1 SURF2 SYNGAP1 TAB3 TADA2A TASOR2 TBXA2R TCOF1 TEP1 TESK1 TFDP2 THADA THAP6 THEMIS2 THSD7A TLCD5 TMC6 TMC7 TMEM144 TMEM25 TNFRSF14 TNK2 TOGARAM1 TONSL TOP3B TRERF1 TRIM11 TRIM32 TRIM5 TRMT13 TRMT2A TRMT61B TRPC1 TRPT1 TRPV4 TSEN54 TSLIG1 TTC8 TUT4 TXNDC16 TYW5 UBA7 UBR2 UBXN2B UGGT1 ULK2 URB1 USP21 USP9Y UVSSA VILL VPS37D VPS41 VSIG10 WARS1 WDR25 WDR27 WDR53 WDR55 WDR81 WDR91 XYLB YDJC ZBED1 ZBTB48 ZCCHC2 ZDHHC17 ZFTA ZMYM5 ZNF107 ZNF160 ZNF195 ZNF202 ZNF276 ZNF292 ZNF37A ZNF567 ZNF584 ZNF74 ZNF76 ZNF780A ZNF783 ZSCAN29 ZSWIM8

Column: mmc4.xlsx-commonly_regulated_rep2-GENE
Caption: Supplemental Table S3
Genes (421): ABCB6 ABCC10 ABCD4 ABHD11 ABHD14A ABTB1 ACAP3 ACTMAP ACTN1 ADAMTS6 ADCY6 AGAP3 AGER AGO4 AGPAT4 AHI1 AKAP8L ALDH16A1 AMDHD2 AMMECR1L ANKFY1 ANKRD13B ANKRD26 ANKS3 ANKZF1 ANO8 AP2M1 APBB3 APEH ARHGAP27 ARHGAP33 ARHGAP4 ARHGEF11 ARHGEF18 ARHGEF37 ARID5A ARMC9 ARMCX2 ARRB2 ATAD3B ATG9A ATP7A ATP9B ATXN2L B4GALT3 BAHCC1 BBS10 BCAS3 BCAT2 BCL2L1 BDH2 BID BKGD BLOC1S3 C1orf159 C1orf56 C20orf204 C2orf68 C8orf58 CACNB3 CC2D1A CCDC107 CCDC186 CCDC22 CCDC66 CCNDBP1 CCP110 CCS CD274 CEP126 CEP57 CHD3 CHST1 CLCN6 CLK4 CLOCK CNEP1R1 COASY COL13A1 COMTD1 COQ8A CPLANE1 CPNE5 CRACR2B CRAMP1 CREB3L4 CREM CROCC CSAD CSNK1G3 CTC1 CYBC1 CYTH1 DCAF17 DCAKD DCP1A DENND10 DEPDC1 DFFB DMPK DMTN DMWD DMXL1 DNMT3B DOK1 DOT1L EEF1D EGFL7 EIF2B4 EIF4EBP3 ELMOD3 EMSY ENGASE ENTREP3 EPB41L1 EPB41L2 EPHA4 ERCC4 ERCC6 EVI5L EXD3 EXOG FAM111A FAM193B FAM219A FAM219B FANCG FBXL12 FBXW11 FBXW5 FES FHIP1B FHOD1 FOXK1 GALT GBA2 GDPD3 GGCX GGT5 GMIP GON4L HAUS4 HDAC1 HDAC10 HDAC7 HNRNPA1L2 HOXA4 HOXD4 HPS3 HSD3B7 IDUA IFT122 IFT172 IL11RA IL18R1 IL6ST IMMP1L INPP5D INPP5E INTS14 INVS IPO13 ITGB4 JAG2 KANK3 KAT2A KBTBD3 KCTD15 KCTD17 KDM5D KIAA0586 KIF13B KIF18B KIFC2 KLHL17 KMT5C KPNA5 KRI1 LACC1 LIAS LIN37 LONRF3 LPCAT3 LRIF1 LRR1 LRRC75A LRRC75B MADD MAN2C1 MAP3K12 MAPK11 MAPK12 MAPK8IP3 MATCAP1 MATN3 MATR3 MBD3 MBOAT2 MCOLN1 MCRIP2 MDP1 MEGF6 MEGF8 MELK METRN MFSD8 MICAL1 MICALL2 MIGA2 MIIP MINDY3 MINK1 MIOS MLF1 MLLT6 MRPL18 MTFMT MTM1 MTSS2 MYO15B NBEAL2 NCKIPSD NDOR1 NELFA NEURL4 NFRKB NIPBL NKTR NLGN4Y NOM1 NOP2 NOTCH4 NRG1 NUDT18 NUDT22 OBSL1 OCEL1 OSBPL7 PACRGL PBX3 PCGF1 PCNX1 PCNX3 PDE8A PELI2 PER1 PEX6 PHIP PHKG2 PHYKPL PIF1 PIGQ PILRB PKD1 PLCB1 PLCD1 PLCD3 PLEKHG4 PLXNB1 PLXNB3 POLR2H POLR3A POLR3D PPIL3 PPP6R2 PPRC1 PRR14 PTGER4 PTPDC1 PUS1 PVRIG RAB24 RAPGEF3 RAPGEFL1 RB1CC1 RBM10 REC8 RECQL4 RENBP RFNG RFX3 RFXANK RGS19 RHBDF2 RHOF RHOT2 RHPN1 RIN1 RIN3 RNF135 ROBO3 ROGDI RPGR RPP14 RPP25L RUNX1T1 SAMD4B SAT2 SCLY SEC31B SENP7 SERGEF SETD6 SFXN4 SHPRH SHROOM4 SIDT2 SLC10A7 SLC16A4 SLC17A9 SLC25A43 SLC26A11 SLC2A6 SLC2A8 SLC33A2 SLC37A3 SLC39A4 SLC43A1 SLC49A3 SLC8B1 SLC9B2 SMPDL3A SNRPE SNX13 SNX21 SON SORBS3 SPACA6 SPG11 SPHK2 SPTBN5 SRRM2 SSH3 STAMBP STARD13 STAT2 STAT5A STEAP3 STK11IP STK16 STX2 SULT1B1 SYVN1 TAF1C TANC1 TAOK2 TARS2 TBC1D4 TCTN1 TEP1 TEPSIN TERF2 TESK1 TFAP4 THAP6 THAP7 THBS3 THEMIS2 THUMPD3 TM2D2 TMC6 TMCO6 TMEM144 TMEM175 TMEM181 TMEM214 TNFRSF10A TNK2 TONSL TP53INP2 TPCN2 TPRA1 TRIM11 TRIM37 TRIM46 TRIM65 TRMT1 TRMT2A TRMT2B TRMU TRPV4 TSEN54 TSNARE1 TUBE1 TUBGCP6 TUT4 UAP1L1 UBA7 UBAP2L UCKL1 ULK3 UNC119 UNKL USP21 USPL1 UVSSA VCPKMT VEGFA VILL VPS13B VPS33B VSIG10 WDR27 WDR44 WDR53 WDR91 XRRA1 YIPF1 YJU2B ZBTB25 ZFYVE19 ZMIZ2 ZNF213 ZNF226 ZNF263 ZNF276 ZNF585B ZNF669 ZNF76 ZRANB2 ZSWIM7

Column: mmc5.xlsx-G4quadruplex_AltEx_IR_target-GeneName
Caption: Supplemental Table S4
Genes (96): ACAP3 ACVRL1 ADAMTS4 ANKS3 ANTKMT AP2M1 ARHGAP27 ARHGAP33 ATG2A ATG4D BAHCC1 BBS10 C20orf204 C2orf68 C8orf58 CACTIN CCDC107 CENPV CHD3 CHST1 CREB3L4 DMTN DNAJC5 E4F1 EGFL7 ENTREP3 EVI5L EXD3 EXOC3L1 GNB3 HDAC10 HDAC7 HEXD INTS14 IQGAP3 KCTD17 KIF18B KIFC2 MAN2C1 MAP3K12 MEGF8 METRN MINK1 MSL1 MYO15B NDOR1 NOTCH4 OBSL1 OXLD1 PAN2 PKD1 PLAG1 PLEKHG4 PLEKHG5 PPP6R2 RAD51D RNF123 RNF146 ROBO3 SHROOM1 SIX5 SLC10A3 SLC17A9 SLC27A3 SLC2A6 SLC2A8 SLC33A2 SLC8B1 SORBS3 SPACA6 SPHK2 SPTBN5 SRRM2 STAT2 SURF2 TCF19 TEPSIN TESK1 THAP7 THBS3 THEMIS2 TMC6 TMEM175 TMEM25 TRIM11 TRIM65 TRMT1 TRMT2A TRPT1 TSEN54 UBA7 VILL ZFTA ZNF213 ZNF276 ZNF783
